Paper: PMC7220941 (part 1 of 2)
Gene lists read by software from the paper's tables and supplementary files (Rummagene). Names were converted to human gene symbols, whatever the organism studied; row order is not kept.

Column: 41598_2020_64431_MOESM2_ESM.xlsx-WS1_2019_Affy_IDs_RA-STvsOA-ST-Unnamed_2; 41598_2020_64431_MOESM2_ESM.xlsx-WS2_2019_Affy_IDs_SignalsQN-Unnamed_2
Caption: Supplementary Table 1
Genes (1463): AAMDC ABCA8 ABCC10 ABCC3 ABCG1 ABHD3 ABHD6 ABI1 ABR ACACB ACADVL ACAP2 ACSL1 ACSM5 ACTN1 ACTR3 ADA ADA2 ADAM10 ADAM19 ADAM28 ADAM8 ADAMDEC1 ADAMTS1 ADAMTS3 ADAMTSL3 ADCY7 ADCY9 ADD1 ADD3 ADGRA3 ADGRB3 ADGRE2 ADGRG2 ADGRL4 ADH1B ADH5 ADIPOQ ADIRF ADK ADORA3 AGFG1 AGPAT5 AGTR1 AHNAK2 AIF1 AIM2 AIP AK1 AKAP12 AKR1B1 AKR1C1 AKR7A2 ALDH1A1 ALDH1A3 ALDH3A2 ALDH6A1 ALDH7A1 ALOX5 ALOX5AP ALPL AMOTL2 AMPD3 ANGPT1 ANGPT2 ANGPTL2 ANK2 ANK3 ANKH ANKMY2 ANOS1 ANXA4 AOC3 AP1B1 AP2M1 APBB2 APLP2 APOBEC3G APOC1 APOE APOL1 APOL3 APOLD1 AQP9 ARB2A AREL1 ARFGEF2 ARFIP1 ARHGAP12 ARHGAP25 ARHGDIB ARHGEF10 ARHGEF18 ARHGEF2 ARHGEF40 ARL1 ARL2 ARL4C ARL6IP4 ARL6IP5 ARMCX1 ARMCX2 ARPC1A ARPC2 ARPC3 ARPC5L ASAP2 ASMTL ASPH ASPN ATF5 ATOX1 ATP13A3 ATP1A2 ATP1B1 ATP2A2 ATP2B1 ATP5F1E ATP6V0E1 ATP9A ATR ATRN AUTS2 AXL AZIN1 B9D1 BACE1 BACH1 BASP1 BAZ1A BCAT1 BCL10 BCL11B BCL2A1 BCL2L2 BDH2 BEGAIN BEX3 BGN BHMT2 BIRC3 BLNK BLVRA BMERB1 BMP2K BRD3OS BRD4 BRINP1 BSG BTC BTN2A2 BTN3A2 BTN3A3 C14orf132 C3 C3AR1 C5AR1 C7 C8orf33 CA12 CADM3 CALD1 CALHM2 CAMSAP2 CANX CAPN2 CAPN7 CAPRIN1 CAPZA1 CARD8 CARM1 CASP1 CAT CAVIN1 CBLB CBX1 CBX7 CCDC69 CCL13 CCL18 CCL2 CCL4 CCL5 CCL8 CCN1 CCN2 CCN5 CCND1 CCND2 CCNG2 CCR1 CCR2 CCR5 CCR7 CD14 CD151 CD163 CD164 CD19 CD2 CD200 CD209 CD247 CD27 CD36 CD37 CD38 CD3D CD3E CD40 CD44 CD47 CD48 CD52 CD53 CD69 CD79A CD86 CD8A CD9 CD93 CD99 CDC42 CDC42EP3 CDC42EP4 CDC50B CDK14 CDKN1C CDKN2C CDO1 CDV3 CEBPA CEBPB CELF2 CEMIP CEMIP2 CERS6 CETN2 CETN3 CFAP20 CFB CFD CFH CFI CFLAR CH25H CHD1 CHD9 CHI3L2 CHN1 CHORDC1 CHPT1 CHRDL1 CHST15 CHST3 CIDEC CILP CIRBP CKB CKS1B CKS2 CLCN3 CLEC10A CLEC2B CLEC4A CLEC7A CLIC2 CLIC4 CLIC5 CLIP1 CLK4 CLSTN1 CLU CMKLR2 CMTM6 CNDP2 CNOT7 COL14A1 COL15A1 COL16A1 COL1A1 COL8A2 COLEC12 COMP COPB1 COPZ2 CORO1A COX5A COX7A1 COXFA4L2 CP CPA3 CPE CPQ CR1 CREB1 CREBL2 CRELD2 CRISPLD2 CRLF1 CRLF3 CRTAC1 CRYAB CRYL1 CRYZ CSF1 CSF2RB CSK CSN1S1 CSPG4 CST7 CTDSPL CTSA CTSB CTSC CTSF CTSH CTSL CTSO CTSS CTSZ CUL4A CUL4B CUX1 CX3CR1 CXCL1 CXCL10 CXCL11 CXCL12 CXCL13 CXCL2 CXCL3 CXCL5 CXCL6 CXCL8 CXCL9 CXCR4 CYB5R1 CYB5R3 CYBB CYBC1 CYBRD1 CYCS CYFIP2 CYLD CYP1B1 CYRIA CYRIB CYTH1 CYTIP DAG1 DAPP1 DARS1 DAZAP2 DBI DCK DCN DCTD DCUN1D4 DDAH1 DDAH2 DDIT4 DDR2 DDX18 DDX39A DENND1B DENND2B DENND2D DERL1 DERL2 DGKA DHRS9 DIAPH2 DICER1 DIO2 DIP2C DLC1 DLG5 DLX4 DMXL2 DNAJA1 DNAJB9 DNASE1L3 DNMT1 DOCK10 DOCK2 DOK2 DPM3 DPY19L4 DRAM1 DSE DST DSTN DUSP3 DUSP5 DUSP6 DYNC2LI1 DYNLT1 EAF2 ECT2 EDF1 EDNRB EEF2 EFEMP1 EFEMP2 EFNA5 EFS EGFR EGR1 EGR3 EID1 EIF3E EIF4B EIF4E2 ELF4 EML1 EMP2 ENAH ENPP1 ENPP4 ENTPD4 EPB41L1 EPB41L2 EPB41L3 EPHA3 EPHX1 EPS8 EPYC ERAP2 ERLIN1 ESD ESR1 ETFB ETNK1 EVI2A EVI2B EXT2 EXTL2 EZH1 EZR F13A1 F2R FABP4 FADS3 FAH FAM114A1 FAM13A FAM13B FAS FAT4 FAXDC2 FBLN5 FBN1 FCER1G FCGR2A FCGR2B FCGR2C FCGR3B FCGRT FCHSD2 FCMR FCN1 FERMT2 FGD2 FGFR1 FGL2 FGR FHL1 FIS1 FKBP11 FLI1 FLNB FLVCR2 FN1 FNBP1 FNBP1L FOS FOXC1 FOXO1 FPR1 FRMD4B FTO FTSJ1 FUCA1 FUT8 FXYD1 FYB1 FYCO1 FZD2 FZD4 FZD6 FZD7 G0S2 GABARAPL1 GABRA4 GABRB1 GAL3ST4 GALNT10 GALNT6 GAREM1 GAS1 GAS7 GATA3 GBP1 GBP2 GCA GCH1 GCHFR GEM GET1 GET3 GFRA2 GGH GHR GIMAP4 GIMAP6 GLT8D2 GLUD2 GMFG GNA11 GNAL GNAS GNG10 GNG12 GNPTAB GPAA1 GPC5 GPR153 GPR183 GPR88 GPRASP1 GPRC5B GPSM2 GPSM3 GPX3 GPX4 GRB2 GRK5 GSAP GSN GSPT1 GSTA4 GSTM1 GSTM2 GSTM3 GSTT1 GTF2F1 GTF3A GUK1 GULP1 GYG1 GYPC GZMA GZMB GZMK H2AZ1 H2AZ2 HADH HADHA HBB HBEGF HCLS1 HDAC1 HDDC2 HERPUD1 HES1 HEXA HEY1 HIF1A HLA-C HLA-DMA HLA-DMB HLA-DOB HLA-DPA1 HLA-DQB2 HLA-DRA HLA-DRB4 HLA-E HLA-F HLA-G HLF HLTF HMGA1 HMGN2 HNRNPA0 HNRNPAB HNRNPH3 HOXA10 HOXC10 HPGDS HPRT1 HPSE HSP90AB1 HSP90B1 HSPA12A HSPA13 HSPA6 HSPB1 HSPB2 HSPBAP1 HSPH1 HTATIP2 HTATSF1 HTR2A HTRA1 HYOU1 ICA1 ICAM1 ICAM2 ICAM3 ID1 ID3 ID4 IDH2 IDO1 IER5 IFIH1 IFNAR2 IGF1 IGF2R IGFBP2 IGFBP5 IGFBP6 IGFLR1 IGK IGLL5 IGSF6 IL10RA IL11RA IL13RA1 IL15 IL15RA IL16 IL1RN IL21R IL27RA IL2RB IL2RG IL32 IL6 IL6R IL6ST IL7 IL7R IMPDH2 INPP5D INTS6 IQGAP2 IRAG2 IRF1 IRF2 IRF4 IRF7 IRF8 IRF9 ISG20 ISLR ITGA4 ITGA7 ITGAL ITGAV ITGB1BP1 ITGB2 ITGBL1 ITIH5 ITM2B ITM2C JCHAIN KANK1 KANK2 KARS1 KAT6B KAZALD1 KCNJ2 KCTD3 KDELR3 KDM2A KDM5A KHDRBS1 KHDRBS3 KIF1B KIT KLC1 KLF4 KLF6 KLHL2 KPNA2 KPNA3 KPNB1 KRAS KRIT1 KYNU LAMA2 LAMB2 LAMP2 LAMP3 LANCL1 LAP3 LARP6 LAT2 LAX1 LBP LBR LCK LCP1 LCP2 LEF1 LEPROTL1 LGALS2 LGALS3 LGALS3BP LHFPL6 LILRA2 LILRB1 LILRB2 LILRB4 LIMCH1 LIPA LMNA LMOD1 LOXL1 LOXL2 LPAR1 LPL LPXN LRIG1 LRP1 LRP1B LRPAP1 LRRC15 LRRC17 LRRC2 LRRC59 LRRC8D LRRFIP1 LSP1 LTB LTBP3 LTBP4 LTC4S LXN LY75 LY96 LYN LYPLA1 LYVE1 LYZ LZTFL1 MAB21L2 MACROH2A1 MAFF MAGED1 MAGED2 MAGI2 MAL MAN2A1 MANF MAOA MAP1A MAP3K5 MAP3K8 MAP4 MAP7D3 MAPK1IP1L MAPK7 MAPKAPK2 MAPRE2 MARCHF1 MARCHF3 MARCKS MARCKSL1 MAX MBD2 MBP MBTPS1 MCFD2 MCL1 MCM5 MCOLN3 MCTP1 MCUB MCUR1 ME1 MEF2A MEIS2 MEOX1 MERTK MEST MFAP4 MFAP5 MFHAS1 MFSD1 MGAT1 MGAT2 MGAT4C MGP MICALL1 MICB MINDY2 MKRN1 MMD MMP1 MMP3 MMP9 MMUT MN1 MOB1A MORC4 MORF4L1 MOXD1 MPZL1 MRC1 MRC2 MREG MS4A1 MS4A2 MS4A4A MS4A6A MSL3 MTDH MTHFD2 MTMR11 MTSS1 MTUS1 MX1 MX2 MXRA5 MXRA7 MXRA8 MYCBP2 MYD88 MYG1 MYH10 MYH11 MYO1B MYO1F MZB1 N4BP1 NAA15 NAGA NAIP NAMPT NANS NAP1L3 NAV2 NAXD NBL1 NBN NBR1 NCF1 NCF2 NCF4 NCKAP1L NCOA3 NCOR2 NDFIP1 NDN NDNF NDRG2 NDUFA13 NDUFAF3 NDUFB7 NEBL NECAP2 NECTIN2 NEDD9 NEK1 NENF NET1 NFATC2IP NFE2L1 NFE2L3 NFIB NFIL3 NFKBIA NFKBIE NFYC NIBAN1 NID2 NIPBL NIPSNAP3B NKG7 NLGN4X NMD3 NME3 NMI NOD2 NOVA1 NPC1 NQO1 NR3C2 NSA2 NTRK2 NUCB1 NUDT21 NUMA1 NUP50 NUP62 NUP98 NUPR1 NUSAP1 OAS2 OBSL1 OGA OGN OLR1 OPN3 OPTN ORMDL2 OSBPL3 OSR2 OSTF1 OXCT1 P4HTM PAK2 PALMD PAM PAPOLA PAPSS1 PAPSS2 PARP12 PARVA PBX1 PCDH17 PCDH9 PCGF2 PCK1 PCLAF PCNP PCOLCE PCOLCE2 PDE1A PDGFD PDGFRA PDK2 PDLIM1 PDLIM5 PDPN PDXK PDZRN4 PEA15 PEBP1 PECAM1 PEG3 PELI1 PENK PEX5 PFKFB3 PFN2 PGF PGK1 PGRMC1 PHF11 PHF3 PHLPP1 PHTF2 PID1 PIK3CD PIK3R1 PILRA PIM1 PIM2 PITPNA PJA2 PKD2 PLA2G15 PLA2G2D PLAAT3 PLAAT4 PLAC8 PLAUR PLCB1 PLCG2 PLD1 PLEK PLEKHA1 PLEKHB2 PLEKHO1 PLIN1 PLIN2 PLK2 PLN PLPP1 PLPP3 PLS3 PLSCR1 PLSCR4 PLVAP PLXNC1 PMP22 PNMA8A PNP PNRC2 POLR1D POLR2E POMP POSTN PPIC PPL PPP1CC PPP1R1A PPP1R3C PPP1R7 PPP2CA PPP3CA PRDX6 PRELP PREPL PRF1 PRG4 PRKAR1A PRKCB PRKCH PRKD2 PRKX PRNP PROS1 PRPF40A PRPF8 PRRC2C PRRX1 PRUNE2 PSAP PSD3 PSD4 PSIP1 PSMA5 PSMB10 PSMB2 PSMB8 PSMB9 PSMC3 PSME1 PTDSS1 PTGDS PTGER4 PTGES PTGS1 PTN PTP4A2 PTP4A3 PTPN1 PTPN11 PTPN2 PTPN6 PTPN7 PTPRC PTPRCAP PTPRD PTPRE PTPRF PTTG1 PURA PVRIG PXDC1 QPCT RAB11FIP1 RAB20 RAB22A RAB27A RAB29 RAB40B RABGAP1L RAC1 RAC2 RACGAP1 RAD23B RALA RALGDS RAP1B RAP2A RARRES2 RASGRP1 RASSF2 RASSF4 RBCK1 RBFOX2 RBM47 RBP4 RCN1 RCN3 RDX RECK RECQL REL RESF1 REV3L RFTN1 RFX5 RGL1 RGS1 RGS2 RHBDF2 RHOBTB3 RHOQ RIGI RIOK3 RIPOR2 RMDN3 RNASE4 RNASE6 RNASET2 RND3 RNF138 RNF146 RNF6 RP2 RPA1 RPL12 RPL15 RPL22 RPL24 RPL3 RPL31 RPL37A RPL7 RPL8 RPLP0 RPS21 RPS6KA1 RPS9 RRM2 RUBCNL RUNX1T1 RUNX3 RYBP RYK S100A13 S100A6 S100A8 S100A9 SACS SAMSN1 SAP18 SAR1B SASH1 SASH3 SAT1 SATB1 SAXO6 SCAMP1 SCARA3 SCO2 SCP2 SCRG1 SCRN1 SDC1 SDC2 SDC3 SDCBP SDF2L1 SDF4 SEC14L1 SEC23B SEC24A SEC63 SECTM1 SEL1L3 SELE SELENBP1 SELENOW SELPLG SEMA3A SEMA3C SEMA3E SEMA3G SEMA4A SEMA4C SEMA4D SEMA5A SEPHS1 SEPTIN10 SEPTIN6 SEPTIN9 SERBP1 SERPINA1 SERPINA3 SERPINA5 SERPINB9 SERPINE1 SERPINE2 SETBP1 SFRP1 SGCB SGPL1 SH2D2A SH3YL1 SHANK2 SHC1 SIGLEC1 SIK1 SINHCAF SIPA1L1 SIX1 SIX3 SKAP2 SKP1 SLAMF1 SLAMF7 SLAMF8 SLC16A7 SLC1A1 SLC22A17 SLC23A2 SLC25A24 SLC25A6 SLC29A1 SLC2A3 SLC2A5 SLC31A1 SLC31A2 SLC38A1 SLC39A14 SLC39A6 SLC39A8 SLC5A3 SLC9D1 SLCO4A1 SLIT3 SMAD3 SMARCA1 SMARCA2 SMC1A SMCHD1 SMCO4 SMOX SMPDL3A SMURF2 SNAP23 SNED1 SNN SNRK SNX1 SNX10 SNX7 SOAT1 SOBP SOCS6 SORBS1 SORBS2 SORBS3 SOX5 SOX9 SP100 SP110 SP140L SPAG16 SPAG4 SPARCL1 SPCS2 SPCS3 SPEN SPINT2 SPOCK1 SPOCK2 SPRED2 SPRY2 SPTAN1 SPTBN1 SPTSSA SRGN SRI SRP19 SRP72 SRPX SRRM2 SRSF1 SRSF7 SRSF8 SSBP2 SSPN SSR1 ST13 ST6GAL1 STAG2 STAT1 STEAP3 STEAP4 STK10 STK17A STK17B STK26 STK38 STS STX6 STXBP1 SUB1 SULF1 SUSD5 SUSD6 SV2B SVIL SYBU SYK SYNCRIP SYNGR2 SYNM TAC1 TACC2 TANK TAP1 TAPBP TASP1 TBC1D16 TBC1D9 TBL1XR1 TCEA2 TCEAL2 TCEAL4 TCERG1 TCF12 TCF7L1 TCF7L2 TECR TENT5A TENT5C TFPI TFRC TGFB2 TGFBI TGFBR3 TGM2 THBS1 THBS4 THEMIS2 TIAL1 TIMP2 TIMP3 TIMP4 TLR2 TM2D1 TMEM100 TMEM123 TMEM135 TMEM176A TMEM176B TMEM184B TMEM230 TMEM43 TMEM47 TMEM50B TMEM70 TMOD1 TMT1A TMX1 TMX4 TNFAIP3 TNFAIP6 TNFAIP8 TNFRSF10B TNFRSF11B TNFRSF17 TNFRSF1B TNFSF10 TNIP1 TNIP2 TNKS TNKS2 TNPO1 TNS1 TNS3 TOMM20 TOR1AIP1 TOX TPCN1 TPD52 TPD52L1 TPI1 TPPP3 TPSAB1 TPSB2 TPST1 TRAF3IP3 TREM1 TREM2 TRHDE TRIB1 TRIL TRIM2 TRIM22 TRIP6 TRMT5 TRPC1 TRPV2 TSKU TSPAN13 TSPAN3 TSPAN6 TSPAN7 TTC28 TUBA4A TUBB6 TWF1 TWIST1 TXN TXNDC15 TYMP TYMS UBA3 UBE2D1 UBE2E3 UBE2G1 UBE2I UBE2J1 UBE2L6 UBL3 UBQLN4 UCP2 UGCG UPF3A USP11 USP3 UST VAMP5 VCAN VDAC1 VDAC3 VDR VEGFA VEGFC VGLL4 VKORC1 VOPP1 VPS28 VPS33B VPS51 VRK2 VWA5A WARS1 WASF3 WASHC4 WDR13 WDR83OS WIF1 WIPF1 WIPI1 WTAP WWTR1 XBP1 XYLT1 YBX1 YES1 YIPF1 YME1L1 YWHAB YWHAQ ZBTB16 ZBTB18 ZBTB20 ZC3H15 ZCCHC14 ZCCHC24 ZFP36L2 ZFPM2 ZFR ZFTA ZFYVE21 ZIC1 ZMIZ2 ZMYND11 ZNF267 ZNF415 ZSCAN18

Column: 41598_2020_64431_MOESM10_ESM.xlsx-Blatt1-Supplementary_table_9_Correlation_of_soluble_markers_between_synovial_fluid_and_serum_and_with_clinical_data_and_DAS28
Caption: Supplementary Table 9
Genes (15): CCL18 CCL2 CXCL10 CXCL13 CXCL8 CXCL9 IL1R2 LBP MIF MMP3 S100P SERPINA1 SPP1 TNF TNFAIP6

Column: 41598_2020_64431_MOESM8_ESM.xlsx-WS_A_RA_100_genes_in_Fig5-Unnamed_1; 41598_2020_64431_MOESM8_ESM.xlsx-WS_E_100_genes_in_RefC_SupFig5-Unnamed_1; 41598_2020_64431_MOESM8_ESM.xlsx-WS_E_100_genes_in_RefC_SupFig5-Unnamed_42
Caption: Supplementary Table 7
Genes (89): ADAMDEC1 AIM2 ALOX5 ARL4C BCL2A1 BIRC3 CA12 CCL13 CCL18 CCL5 CCL8 CD2 CD247 CD27 CD38 CD3D CD52 CD69 CD79A CRISPLD2 CSF2RB CXCL1 CXCL10 CXCL11 CXCL13 CXCL2 CXCL3 CXCL6 CXCL8 CXCL9 CXCR4 CYTIP DDIT4 F13A1 FCGR2B FCN1 FKBP11 FPR1 GBP1 GCH1 GZMA GZMB GZMK HLA-DOB HLA-DRB4 IL32 IL7R ISG20 LAMP3 LAP3 LCK LEF1 LGALS2 MMP1 MZB1 NAMPT NCF1 NCOR2 NKG7 PIM2 PLA2G2D PTPRC PTPRCAP QPCT RAC2 RASGRP1 RGS1 S100A9 SDC1 SECTM1 SEL1L3 SEMA4D SERPINA1 SERPINE2 SIK1 SLAMF8 SLC2A3 SLC39A8 SRGN STAT1 TAP1 TFRC TNFAIP3 TNFRSF17 TPD52 TSPAN13 VEGFA WARS1 XBP1

Column: 41598_2020_64431_MOESM8_ESM.xlsx-WS_B_RA_100_secr_Fig6_SupFig7-Unnamed_1
Caption: Supplementary Table 7
Genes (98): ACTN1 ALOX5 ANGPT2 APOL1 ARHGDIB CCL13 CCL18 CCL2 CCL5 CCL8 CD14 CD27 CD38 CD48 CDC42 CFB COL1A1 CORO1A CR1 CRISPLD2 CST7 CTSC CTSH CXCL1 CXCL10 CXCL11 CXCL13 CXCL2 CXCL3 CXCL5 CXCL6 CXCL8 CXCL9 CXCR4 DMXL2 DOCK10 EZR FCGR3B FGR GCA GNG10 HLA-DMA ICAM3 IL15RA IL1RN IL32 IL7 IQGAP2 ITGA4 ITGAL KRIT1 LAP3 LCK LCP1 LOXL2 LTB LY75 LY96 MARCKSL1 MS4A1 MTHFD2 NAMPT NLGN4X PGF PLSCR1 POSTN PSMB8 PSMB9 PTPRC QPCT RAB27A RAC2 RARRES2 RFTN1 S100A9 SDC1 SECTM1 SELE SEMA4D SERPINA1 SERPINE1 SERPINE2 SLAMF1 SLC2A3 SLC38A1 SMPDL3A SRGN ST6GAL1 STK10 SYNGR2 TFRC THBS1 TNFAIP3 TNFAIP6 TNFSF10 TUBA4A VEGFA WARS1

Column: 41598_2020_64431_MOESM8_ESM.xlsx-WS_C_OA_100_genes_in_SupFig4-Unnamed_1
Caption: Supplementary Table 7
Genes (93): ABCA8 ADAMTSL3 ADGRA3 ADGRB3 ADGRG2 ADH1B ADIPOQ ADIRF ANK3 ANKH ANOS1 APOE ATP9A BTC C7 CCN2 CCN5 CFD CFH CLIC5 CLU CMKLR2 COLEC12 COMP CP CRLF1 CSN1S1 CYBRD1 DNASE1L3 EML1 ENPP1 EPHA3 EPYC FABP4 FAH FLNB GABRB1 GALNT10 GAS1 GCHFR GHR GPC5 GPR88 GPX3 GSTT1 HBEGF HOXC10 HPGDS HTRA1 IGFBP2 IGFBP5 ITGBL1 KIT LRP1B LTBP3 MAB21L2 MEST MFAP4 MGAT4C MGP MN1 NDNF NOVA1 OGN PCK1 PDE1A PDZRN4 PENK PLIN1 PPL PPP1R1A PPP1R3C PTGDS PTPRF RBP4 SCARA3 SCRG1 SEMA3E SFRP1 SLC5A3 SORBS2 SOX5 SUSD5 SV2B TAC1 THBS4 TMEM100 TPD52L1 TPSAB1 TPSB2 TRHDE WIF1 ZIC1

Column: 41598_2020_64431_MOESM8_ESM.xlsx-WS_D_OA_top_100_secr_SupFig8-Unnamed_1
Caption: Supplementary Table 7
Genes (95): ADAMTS3 ADGRG2 ADIPOQ ADIRF ANGPT1 ANOS1 APOC1 APOE BDH2 BHMT2 BTC C7 CCN2 CCN5 CFD CFH CFI CLIC5 CLU COL14A1 COLEC12 COMP CP CPA3 CRLF1 CRTAC1 CRYAB CSN1S1 CSPG4 CYBRD1 DDAH1 EFEMP1 ENPP1 EPYC ETFB FABP4 FAH FLNB GHR GNG12 GPC5 GPX3 GPX4 GSN GSTT1 HBB HBEGF HSPB1 HTRA1 IGFBP2 ISLR KIT LAMA2 LPL LRRC17 LTBP3 LTBP4 MEST MFAP4 MGP NBL1 OGN OLR1 PAM PCK1 PCOLCE2 PLCB1 PLSCR4 PPL PPP1R1A PROS1 PTGDS PTPRD PTPRF RBP4 S100A13 SCRG1 SELENBP1 SEMA3A SEMA3E SEMA5A SERPINA3 SFRP1 SNED1 SPOCK1 SPTBN1 TAC1 TGFB2 TGFBR3 THBS4 TNFRSF11B TPPP3 TPSAB1 TRHDE VCAN

Column: 41598_2020_64431_MOESM8_ESM.xlsx-WS_E_100_genes_in_RefC_SupFig5-Unnamed_2
Caption: Supplementary Table 7
Genes (93): ACHE ADAM19 ADIRF AIM2 APOL1 AQP9 ASS1 BATF3 BCL2A1 BCL2L14 BIRC3 BMAL2 C1R C1RL C1S CCL19 CCL20 CCL5 CCL8 CCR7 CD200 CD38 CD40 CFB CLU COCH CRIP1 CXCL10 CXCL11 CXCL13 CXCL9 CYP27B1 DNAAF1 DUSP5 EBI3 EDN1 FAS FERMT2 G0S2 GBP1 GCH1 HESX1 HLA-DOB HSD11B1 IDO1 IFI27 IFITM1 IL12B IL15RA IL21R IL32 IL7R INHBA ISG15 ISG20 LAMB3 LAMP3 LMNB1 MACROH2A2 MARCKSL1 MSC MT1F MT1M MUC1 OPTN ORM1 PDGFRL PLA1A PLAAT4 PPA1 PPP1R16B PRKAR2B PTX3 ROBO1 RSAD2 S100A3 SERPINB7 SLAMF1 SLAMF7 SLC2A6 SLCO5A1 SOCS1 SYNPO TAP1 TNF TNFAIP6 TNIP3 TRAF1 TSPAN13 TUBB2A USP18 VAMP5 VDR

Column: 41598_2020_64431_MOESM8_ESM.xlsx-WS_E_100_genes_in_RefC_SupFig5-Unnamed_3
Caption: Supplementary Table 7
Genes (95): ABTB2 ADAMDEC1 ALOX15B ARMC9 ATP6V0A2 BCL2A1 BCL2L14 CCL19 CCL20 CCL5 CCR7 CD38 CD40 CD80 CFB CHST7 CKB CP CPEB1 CRISPLD2 CRLF2 CST7 CXCL1 CXCL10 CXCL11 CXCL13 CXCL9 CYP27B1 CYRIA DBR1 DNAAF1 DUSP5 EBI3 EHD1 FSTL1 GBP1 GCH1 GSDME HLA-DOB IDO1 IFI27 IFITM1 IFITM3 IL12B IL15 IL15RA IL1B IL23A IL2RA IL6 IL7R INHBA INSM1 ISG15 ISG20 KCNE5 LAD1 LDLR MGLL MT1M MX1 NEMP1 NR4A3 NRP2 OAS3 OPTN PDE4B PECR PLAAT3 PRRG4 PTGES RAB8B RASGRP1 RIPK2 RSAD2 SDS SERPINB9 SERPING1 SLAMF7 SLC2A6 SLC7A11 SOCS2 STAT4 STEAP1B TAP1 TNFAIP3 TNFAIP6 TNFRSF9 TNFSF4 TRAF1 TRIP10 TTC39A VEGFA WEE1 ZFTA

Column: 41598_2020_64431_MOESM8_ESM.xlsx-WS_E_100_genes_in_RefC_SupFig5-Unnamed_4
Caption: Supplementary Table 7
Genes (98): ABCA6 ADA ADAMDEC1 ATF3 BCL2L14 BTG3 CASP5 CCL18 CCL20 CCL23 CCL4 CCL8 CCR7 CCRL2 CD200 CD69 CD80 CDK1 CFB CH25H CHST7 CRLF2 CSF3 CXCL1 CXCL10 CXCL11 CXCL2 CXCL3 CXCL6 CXCL8 CYB5R2 DNAAF1 DNAJB4 DRAM1 DUSP5 EBI3 EDN1 F3 FFAR2 G0S2 GBP1 GPC3 GRAMD2B GSDME HCAR3 HIVEP2 HLA-DQA1 IDO1 IFIT1 IFIT2 IFIT3 IFNB1 IL12B IL23A IL36G IL6 INHBA ITGB8 KANK1 KCNA3 KCNJ2 KMO LAMB3 LAMP3 LPL LRRC32 MSC NEMP1 NFKB1 NR4A3 OASL OPTN OSR2 PDE4B PDE4DIP PLA1A PLCB4 PPP1R17 PTGES RIGI RPA4 SCN1B SDC4 SLAMF7 SLC39A8 SLC7A5 SOCS1 STAT4 TBC1D30 TLCD3A TNFAIP6 TNFRSF4 TNIP3 TRAF1 TRIP10 UPB1 WNT5A ZBTB10

Column: 41598_2020_64431_MOESM8_ESM.xlsx-WS_E_100_genes_in_RefC_SupFig5-Unnamed_5
Caption: Supplementary Table 7
Genes (93): AIM2 APOL1 BMP6 C1QTNF1 C1S CA12 CCL1 CCL20 CCL23 CCL5 CCL8 CCR7 CD38 CFB CKB CSF3 CXCL1 CXCL2 CXCL3 CXCL5 CXCL8 CXCL9 DNAAF1 DUSP5 EBI3 EDN1 EREG ETS2 G0S2 GBP1 GCH1 HCAR3 IDO1 IER3 IFI27 IFI44L IFITM1 IFITM3 IGFBP4 IL12B IL15RA IL1B IL23A IL2RA IL32 IL36G IL3RA IL6 IL7R INHBA IRF1 IRF7 ISG15 ISG20 ITGB8 LAMB3 LAMP3 MMP1 MMP10 MT1M MX1 MXD1 NAMPT NAV2 NCF1 NDP NT5E OAS2 OASL OSM PDE4B PTGES PTGS2 RHOH RIGI RSAD2 SECTM1 SERPINB2 SERPING1 SIGLEC1 SIPA1L1 SLAMF1 SLC1A2 STAT4 TFPI2 TLR2 TM4SF1 TNF TNFAIP6 TNIP3 TREM1 VEGFA WNT5A

Column: 41598_2020_64431_MOESM8_ESM.xlsx-WS_E_100_genes_in_RefC_SupFig5-Unnamed_6
Caption: Supplementary Table 7
Genes (94): ATP2B1 BIRC3 CCL1 CCL20 CCL4 CCL5 CCL8 CCR7 CD80 CFB CHST2 CXCL1 CXCL10 CXCL2 CXCL3 CXCL5 CXCL8 CYP27B1 DENND5A DIRAS2 DNAAF1 DOCK4 DUSP1 EBI3 EDN1 EHD1 EREG FERMT2 G0S2 GBP1 GCH1 GEM HCAR3 ICAM1 IDO1 IER3 IFI44L IFIT1 IFIT2 IL10 IL12B IL15 IL15RA IL1B IL23A IL36G IL6 IL7R INHBA ITGB8 LAMP3 LIF MAP3K8 MARCKS MMP1 MMP10 MSC MX1 NAMPT NCF1 NDP NEDD4L NFKB1 NFKB2 NINJ1 P2RX7 PDE4B PLAT PSTPIP2 PTGS2 PTX3 REL RGS16 RSAD2 SERPINB2 SERPINE1 SLAMF1 SLAMF7 SLC1A2 SLC2A6 STAT4 STK26 TNC TNF TNFAIP6 TNFRSF4 TNFRSF9 TNFSF15 TNFSF9 TNIP1 TNIP3 TRAF1 TRIP10 WTAP

Column: 41598_2020_64431_MOESM8_ESM.xlsx-WS_E_100_genes_in_RefC_SupFig5-Unnamed_7
Caption: Supplementary Table 7
Genes (93): ADIRF ANGPTL4 ATP1B1 BAG3 CA12 CACNA1G CCL19 CCL20 CCL4 CD59 CEMIP CFB CSF3 CTSL CXCL1 CXCL13 CXCL2 CXCL3 CXCL5 CYB5R2 CYP27B1 CYP3A5 DDAH1 DNAAF1 DNAJB1 DNASE1L3 DUSP2 DUSP5 DYRK3 EBI3 EGR3 F3 FERMT2 FFAR2 FOSB G0S2 GADD45B GADD45G GCH1 GEM GPRC5A GRAMD2B HES1 HSP90AB1 HSPB1 HSPD1 HSPE1 HSPH1 IL10 IL12B IL15RA IL1B IL23A IL24 IL2RA IL36G IL6 INHBA ITGB8 JAM2 LILRA3 LPAR4 MMP1 MMP10 MYO1B PDGFA PHLDA2 PI3 POLR1F PRR5 PTGS2 PTX3 RGS16 RND1 ROBO1 RRAD SERPINB2 SERPINB7 SERPINH1 SLAMF1 SLC39A14 SLCO4A1 SPINK1 STX1A TFPI2 TM4SF1 TNF TNFAIP6 TNFSF14 TNFSF15 TNIP3 TRAF1 USP53

Column: 41598_2020_64431_MOESM8_ESM.xlsx-WS_E_100_genes_in_RefC_SupFig5-Unnamed_8
Caption: Supplementary Table 7
Genes (96): ADGRA2 ADGRE1 AMIGO2 ASAP2 BATF C1QTNF1 CASP5 CCL1 CCL18 CCL19 CCL20 CCL23 CEMIP CFB CHI3L1 CISH CLGN CPM CSF3 CXCL13 CXCL6 CYP3A5 DNAAF1 DUSP4 EBI3 ENPP2 ETV5 F3 FERMT2 FEZ1 FJX1 FPR2 G0S2 GCH1 HAS1 HCAR3 HES1 HHLA2 HS3ST3B1 IL10 IL12B IL15RA IL19 IL24 IL2RA IL36G IL6 IL7 INHBA INSM1 KCNJ2 LILRA1 LILRA3 LILRA5 LIMK2 MAP3K4 MARCO MET MMP1 MMP10 MMP14 MMP7 NDP P2RY2 P2RY6 PIM1 PLAC8 PLAT PLGRKT PRR16 PTGES PTGS2 PTX3 RGS16 SERPINB7 SLAMF1 SLC25A37 SLC7A7 SLCO4A1 SMPDL3A SOCS1 SOCS2 SOCS3 STAC STAT4 STEAP1 STEAP4 STK26 TNFAIP6 TNIP3 TRAF3IP2 UPB1 VNN1 VNN2 WNT5A ZFPM2

Column: 41598_2020_64431_MOESM8_ESM.xlsx-WS_E_100_genes_in_RefC_SupFig5-Unnamed_9
Caption: Supplementary Table 7
Genes (95): ACSL1 AQP9 ATP2B1 CCL18 CCL20 CCL23 CCL4 CCL7 CSF3 CXCL1 CXCL11 CXCL2 CXCL3 CXCL6 DDIT4 DNAAF1 DPYSL3 DUSP1 DUSP2 EREG F3 FERMT2 FJX1 G0S2 GCH1 GEM HAS1 HCAR3 HERC5 HEY1 IFI44 IFI44L IFIT1 IFIT2 IL10 IL12B IL1B IL1RN IL36G IL6 IL7R INHBA ISG15 ITGB8 JAG1 KANK1 KCNJ2 KMO LRP12 MAFF MAMLD1 MAP3K4 MAP3K8 MET MSC MX2 MYO10 NAMPT NDP OAS2 OASL PELI1 PHLDA1 PHLDA2 PLAUR PMAIP1 PPP1R15A PRR16 PTGS2 PTX3 RAPGEF2 RIGI RSAD2 SERPINB2 SERPINB9 SERPINE1 SLC2A6 SLC35F5 SLC7A11 SLC7A5 SLCO4A1 STAT4 STK26 TFPI2 THBS1 TNF TNFAIP6 TNFRSF4 TNIP3 TRAF1 UPB1 USP18 WNT5A YRDC ZBTB10

Column: 41598_2020_64431_MOESM8_ESM.xlsx-WS_E_100_genes_in_RefC_SupFig5-Unnamed_10
Caption: Supplementary Table 7
Genes (94): ABCA1 ACKR3 AQP3 ATP9A BHLHE40 BHLHE41 C1QTNF1 CCL1 CCL18 CCL20 CCL23 CCL7 CCND1 CD226 CD38 CD40 CLEC4E CSF1 CXCL1 CXCL3 CXCL6 DHRS3 DIXDC1 DNAAF1 DPYSL3 DUSP4 EBI3 EHD1 F3 FERMT2 G0S2 GCH1 GSDME HAS1 HMGA2 HPD IL12B IL1RAP IL2RA IL6 INHBA JAG1 KANK1 KCNJ2 LAMB3 LCP2 LIMK2 LRP12 LRRC32 MAMLD1 MAP3K4 MET MMP1 MMP10 MMP14 MMP7 MRC1 NDP OSM PDE4B PDE4DIP PDPN PLAC8 PLAU PMEPA1 PROCR PRR16 PTGS2 QPCT RGS16 SCARF1 SCG5 SERPINB9 SLC25A37 SLC2A3 SMAGP SNX10 SOCS2 SSPN STAC STEAP4 STK26 TFAP2A TGM2 TMEM158 TNF TNFAIP6 TNFRSF4 TNFSF14 TNIP3 UPB1 UXS1 VWA8 WNT5A
